Paper: PMC12772657
Gene lists read by software from the paper's tables and supplementary files (Rummagene). Names were converted to human gene symbols, whatever the organism studied; row order is not kept.

Column: media-1.xlsx-NSAA-EntrezGeneSymbol; media-1.xlsx-RFV-EntrezGeneSymbol; media-1.xlsx-10MRWV-EntrezGeneSymbol; media-2.xlsx-NSAA-EntrezGeneSymbol; media-2.xlsx-RFV-EntrezGeneSymbol; and 1 more
Genes (1149): A1BG, A2M, AADAT, ABHD10, ABL2, ACADM, ACADS, ACAN, ACE, ACE2, ACHE, ACO1, ACOT12, ACP1, ACP5, ACVRL1, ADA2, ADAM12, ADAM22, ADAM23, ADAMTS13, ADAMTS3, ADAMTSL1, ADGRB1, ADGRB2, ADGRE2, ADGRF5, ADGRL3, ADH1C, ADH4, ADH7, ADIPOQ, AFM, AGER, AGO3, AGR2, AGRP, AGT, AK2, AKR1B1, ALB, ALCAM, ALDOA, ALDOB, ALDOC, ALKBH3, AMBP, AMH, AMIGO1, AMIGO2, AMY1A, AMY2A, AMY2B, ANG, ANGPT1, ANGPT2, ANGPTL3, ANGPTL4, ANGPTL8, ANKRD2, ANTXR1, ANTXR2, ANXA1, ANXA2, ANXA3, AOC2, AOC3, AP1AR, APBB2, APCS, APLP1, APOA2, APOA4, APOA5, APOC3, APOE, APOH, APOL1, APPL1, APRT, ARG1, ARHGDIA, ARHGDIB, ARHGEF10, ARMC5, ARSA, ART3, ASAH2, ASF1B, ASPN, ATF6, ATP1B1, ATP1B2, ATP5IF1, ATP5PF, ATRN, B2M, B3GAT3, B3GNT2, B4GALT1, B4GALT2, B4GALT7, BAD, BASP1, BCAM, BCAN, BCL2, BGN, BIRC2, BLOC1S3, BLVRB, BMP1, BMP4, BMP5, BMP6, BMP7, BOC, BPIFB1, BRAF, BTN2A2, BTN3A2, BUD31, BZW2, C14orf93, C1QBP, C1QC, C1QL3, C1QTNF4, C1R, C1orf56, C2, C3, C4BPA, C7, C8G, CA1, CA10, CA2, CA3, CA6, CAB39, CADM1, CADM3, CALB2, CALR, CAMK1, CAMK1D, CANX, CAPN2, CAPN3, CAPNS1, CASP3, CAT, CAV2, CAVIN1, CBLN2, CBLN4, CCDC126, CCK, CCL11, CCL13, CCL17, CCL19, CCL2, CCL21, CCL22, CCL23, CCL26, CCL28, CCL5, CCL8, CCN1, CCN4, CCN5, CD109, CD14, CD163, CD2, CD200R1, CD209, CD248, CD28, CD33, CD36, CD4, CD46, CD48, CD5, CD55, CD5L, CD63, CD72, CD79B, CD86, CD8A, CD93, CDA, CDCP1, CDH11, CDH17, CDH3, CDH5, CDK15, CDKN3, CDNF, CDON, CDSN, CES1, CETN1, CFB, CFD, CFH, CFHR1, CFI, CFL1, CFTR, CGREF1, CHAD, CHCHD7, CHI3L1, CHKB, CHL1, CHMP3, CHN1, CHP1, CHRDL1, CHRDL2, CHST15, CILP2, CKM, CLEC3B, CLEC4C, CLEC6A, CLIC1, CLIC3, CLIC5, CLSTN1, CLSTN2, CLU, CNDP1, CNDP2, CNTF, CNTN1, CNTN2, CNTN4, CNTN6, CNTNAP2, COA3, COA4, COL10A1, COL11A2, COL13A1, COL15A1, COL1A1, COL28A1, COL2A1, COL5A1, COL6A1, COL6A3, COL6A5, COL9A1, COLEC11, COLEC12, COLGALT1, COMP, COPS2, COQ6, COQ7, COTL1, COX5A, COX6C, COX7A2L, CPB2, CPM, CPN1, CPN2, CPNE1, CPQ, CR1, CR2, CREM, CRH, CRIM1, CRTAC1, CRTAM, CRYZ, CRYZL1, CS, CSF1R, CSF3, CSMD2, CSPG4, CSRP3, CST3, CSTB, CTH, CTHRC1, CTSB, CTSD, CTSH, CTSK, CTSO, CUEDC1, CUL1, CXCL10, CXCL11, CXCL2, CXCL3, CXCL8, CYB561D1, CYCS, CYP2C19, DBT, DCBLD1, DCC, DCN, DCUN1D5, DCXR, DDR1, DEAF1, DECR1, DEFA1, DEFB104A, DES, DKK3, DLAT, DLD, DLK1, DLK2, DNAJB1, DNAJC19, DNPH1, DPEP1, DPEP2, DPH2, DPP4, DPP7, DPY30, DPYSL3, DPYSL5, DSG1, DSG4, DTNA, DUSP10, DUSP29, EBI3, ECE1, ECI1, ECM1, EEF1B2, EFCAB14, EFEMP1, EFNA5, EFNB2, EGF, EGFR, EHMT2, EID3, ELANE, EMC10, EMILIN3, ENG, ENO3, ENPEP, ENPP2, ENPP5, ENTPD5, ENTREP1, EPB41, EPHA2, EPHA4, EPHA5, EPHB1, EPHB2, EPHB6, ERBB3, ERBB4, ETFA, EVA1C, EXOC7, EXOG, EXOSC8, F2, F3, F7, F9, FABP2, FABP3, FABP4, FABP5, FAH, FAM171A2, FAM3B, FAP, FASLG, FASN, FBLN7, FBP1, FBP2, FCER2, FCGR2B, FCGR3B, FCGRT, FCMR, FCN1, FCN3, FCRL1, FCRL2, FCRL4, FCRL6, FDCSP, FGB, FGF18, FGF19, FGF23, FGF7, FGFR1, FGG, FGL1, FJX1, FKBP5, FKBP7, FLNA, FLRT1, FLRT2, FLT4, FMOD, FN1, FOLH1, FOLR2, FOXO1, FRZB, FSTL1, FTH1, FTL, FTMT, FUCA1, GALNT14, GAS1, GAS2, GBP1, GBP2, GC, GCHFR, GDF11, GDF2, GEMIN7, GFRA2, GGH, GHR, GHRL, GIP, GJD2, GLIPR2, GLRX, GLRX2, GLUL, GNAQ, GOLM1, GOLM2, GOT1, GOT2, GP1BA, GPC6, GPD1, GPI, GPNMB, GPR26, GPT, GPX1, GRID2, GRN, GSN, GSR, GSS, GSTA2, GSTO1, GUSB, GYG2, GZMA, H6PD, HABP2, HAMP, HAPLN1, HAUS1, HBB, HBEGF, HBQ1, HDGFL3, HEMK2, HERC1, HGFAC, HHLA2, HIBADH, HIBCH, HJV, HMG20A, HMG20B, HMGCR, HMOX1, HNF4A, HOMER1, HP, HPCAL1, HPGDS, HPX, HRG, HS6ST3, HSD11B1, HSP90AA1, HSP90B1, HSPA1A, HSPA9, HSPG2, HTRA1, HTRA2, IAPP, IBSP, ICAM1, ICAM2, ICOSLG, IDH1, IDI2, IDS, IDUA, IFNB1, IGDCC4, IGF1, IGF1R, IGF2, IGFALS, IGFBP1, IGFBP2, IGFBP3, IGFBP4, IGFBP6, IGLL1, IGLON5, IGSF3, IL11RA, IL12B, IL13RA1, IL15, IL15RA, IL17B, IL17RA, IL17RC, IL18BP, IL1A, IL1B, IL1R1, IL1RAPL1, IL1RN, IL22, IL27RA, IL2RA, IL2RB, IL2RG, IL36A, IL3RA, IL4, IL6, IL6R, IL6ST, IL7, IL9, ILF3, ING1, INHBA, INHBB, INHBC, INIP, INS, INSR, ISLR2, ITGAM, ITIH1, ITIH2, ITIH3, ITIH4, ITIH5, ITLN1, ITM2A, JAG1, JAK2, JAM2, JAML, JCHAIN, JUN, JUP, KCTD3, KDR, KIAA0040, KIAA1549L, KIF3B, KIRREL2, KIT, KL, KLK10, KLK14, KREMEN1, KREMEN2, KRT1, KRT5, L1CAM, LAG3, LAMP1, LARGE1, LBP, LCN1, LCN2, LDHA, LDHB, LDLR, LEFTY2, LEP, LEPR, LGALS3, LGALS3BP, LGALS8, LGMN, LIFR, LILRA1, LILRA2, LILRA3, LILRA4, LILRA6, LILRB1, LILRB2, LILRB5, LIMA1, LIMK1, LIN7B, LINGO1, LIPG, LMAN2, LPL, LRFN2, LRFN4, LRIG1, LRP1, LRP1B, LRP5, LRP8, LRPAP1, LRRC15, LRRC4, LRRC4C, LRRK2, LRRTM2, LSAMP, LTBP4, LTF, LUM, LY75, LY86, LY9, LYPD3, LYVE1, LYZ, MADCAM1, MAN1A2, MAN1C1, MAPK13, MAPKAPK5, MAPT, MARCKSL1, MARCO, MAT2A, MATN2, MATN3, MATN4, MB, MCAM, MDGA1, MDGA2, MDH1, ME1, ME2, MEOX2, MET, MFAP5, MFGE8, MGAT1, MGAT5, MGP, MIA, MICA, MICB, MINPP1, MLYCD, MMP10, MMP12, MMP13, MMP19, MMP2, MMP3, MMP7, MMP8, MMP9, MMRN2, MPI, MPO, MPZ, MPZL2, MRC1, MRC2, MRPL12, MRPL14, MRPL21, MSI2, MSLN, MSMB, MSMP, MSN, MSR1, MSTN, MUC16, MUSTN1, MXRA8, MYBPC1, MYBPC2, MYBPC3, MYC, MYL3, MYL4, MYL6B, MYOM2, MYOM3, NAAA, NAGK, NAGPA, NAMPT, NAT1, NBL1, NCAM1, NCAM2, NCR2, NDEL1, NDST1, NDUFA2, NECTIN1, NEK7, NELL1, NELL2, NEO1, NEUROG3, NFKB1, NFKBIA, NGF, NID1, NME8, NOG, NOTCH1, NOTCH2, NOTCH3, NPFF, NPPA, NPTN, NPTX2, NPTXR, NPY, NR1H2, NR3C1, NRCAM, NRP1, NRP2, NRXN1, NT5C3A, NT5M, NTF3, NTM, NTMT1, NTRK2, NTRK3, NUBP2, NUCB2, NUDC, NUDCD3, NXT1, OASL, OGFR, OLFM1, OLFM2, OMD, OMG, OPCML, OTC, OXSM, P3H1, P4HB, PAM, PAPPA, PARK7, PARP16, PCDH1, PCDH10, PCDH17, PCDH9, PCK2, PCNA, PCOLCE, PCOLCE2, PCSK1N, PCSK9, PCYT1A, PDCD1, PDCD1LG2, PDCD6, PDHX, PDIA3, PDLIM3, PEAR1, PENK, PEX14, PFDN2, PFKM, PFN1, PGD, PGK1, PGLYRP1, PGLYRP2, PGM1, PGPEP1, PHEX, PHOSPHO1, PI3, PIANP, PICK1, PIGR, PIM1, PKM, PLA2G12B, PLA2G2A, PLA2G7, PLA2R1, PLAT, PLAUR, PLCB1, PLCD1, PLG, PLK1, PLOD2, PLXNA1, PLXNB2, PLXNC1, PLXND1, PNPLA2, POFUT3, POMC, PON1, PON2, POSTN, PPARA, PPARG, PPIA, PPIB, PPIC, PRCP, PRDX5, PRDX6, PRG2, PRG3, PRKAR1A, PRKAR1B, PRKCSH, PROCR, PROS1, PRPF19, PRXL2A, PSAPL1, PSAT1, PSMA1, PSMA2, PSMA3, PSMA6, PSMB1, PSMB2, PSMB4, PSMB9, PSMC5, PSME1, PTEN, PTGFRN, PTGS2, PTHLH, PTK7, PTN, PTPN1, PTPRD, PTPRJ, PTPRR, PTPRU, PTRH2, PZP, QPCTL, QSOX1, QSOX2, RAB24, RAB3IL1, RAB7A, RAN, RARRES2, RBL2, RBP4, RBP7, REG1A, REG3A, REG3G, REN, RET, RFX5, RGMA, RGMB, RGS21, RNASE3, RNF34, RNF8, RNPEP, ROBO1, ROBO2, ROBO4, ROR1, RPIA, RPS27A, RPS6KA3, RRAD, RSPO3, RTN4R, RTN4RL1, S100A4, S100A6, S100A8, S100A9, SCARA5, SCARF2, SCG3, SCIN, SCUBE3, SDC3, SDHAF2, SDHB, SELE, SELENBP1, SELENOF, SELENOS, SELL, SELPLG, SEMA3B, SEMA3G, SEMA4D, SEMA6A, SEMA6B, SEMA6C, SEMA6D, SEMA7A, SERPINA11, SERPINA12, SERPINA5, SERPINA6, SERPINA7, SERPINA9, SERPINB1, SERPIND1, SERPINF1, SERPINF2, SERPING1, SERPINH1, SEZ6L, SFRP1, SFRP4, SFTPD, SH3GL3, SHBG, SHC1, SHD, SHMT1, SIGLEC1, SIGLEC14, SIGLEC5, SIGLEC6, SIGLEC7, SIRT2, SIRT3, SLAMF6, SLAMF7, SLC14A2, SLC3A2, SLIT2, SLIT3, SLITRK1, SLITRK2, SLITRK3, SLITRK4, SLITRK5, SMOC2, SMPD1, SNAP25, SNCG, SNRPC, SNRPG, SNTN, SNX3, SOCS3, SORCS1, SOST, SOX10, SPA17, SPAG7, SPARC, SPARCL1, SPATA20, SPINT1, SPINT2, SPN, SPOCK2, SPON1, SPP1, SRGN, SRL, SSB, SSR1, SST, ST8SIA1, ST8SIA4, STAC, STARD7, STAT3, STAT5A, STK4, STUB1, STX1A, SULT2A1, SVEP1, SWAP70, SYNJ2BP, TAF15, TAGLN, TBC1D24, TBX5, TCAP, TCF4, TCL1A, TCN2, TEK, TF, TFRC, TGFBI, TGFBR3, THAP4, THBS1, THBS2, THBS4, THSD1, THSD7A, TIE1, TIMD4, TIMM8A, TIMP2, TIMP4, TK2, TKT, TLL1, TLN2, TLR4, TMCC3, TMED10, TMEM132A, TMEM132B, TMEM132C, TMEM132D, TNC, TNF, TNFAIP6, TNFRSF11B, TNFRSF13C, TNFRSF17, TNFRSF21, TNFRSF8, TNFSF11, TNFSF13B, TNFSF15, TNMD, TNNI2, TNNI3, TNNT2, TNNT3, TNXB, TOP1, TOR1AIP1, TP53, TP53I11, TP53I3, TPI1, TPM1, TPM3, TPO, TPSB2, TREML2, TRIM27, TRIM28, TSEN15, TTC9, TTN, TWSG1, TXN, TXNDC11, TYMS, U2AF2, UBE2D2, UBE2D3, UBE2L6, UBL3, UBXN4, UGP2, UMOD, UNC5B, UNC5D, UQCRB, USO1, USP14, USP2, USP25, UST, UTS2R, VAPA, VARS1, VASN, VCAM1, VDR, VEGFA, VEGFD, VILL, VIT, VOPP1, VSIG4, VTN, VWC2, VWF, WASL, WFDC6, WFIKKN2, WIF1, WNT3A, WNT7A, XXYLT1, YWHAG, YWHAQ, ZFAND5

Column: media-3.xlsx-Across-patient_analysis-EntrezGeneSymbol
Genes (12): ACOT12, ANTXR2, ART3, ATP5PF, CFB, COQ7, OXSM, PEX14, RARRES2, RGMA, SERPINF1, SPA17

Column: media-3.xlsx-Within-patient_analysis-EntrezGeneSymbol
Genes (59): ABHD10, ACOT12, ALDOA, ANTXR2, AP1AR, ART3, ATP5PF, CAPN3, CAPNS1, CFB, CFH, CFI, CHP1, CNDP1, CNTN6, COQ7, COX5A, CS, CUL1, DLAT, EHMT2, FABP4, FCRL4, FTMT, GGH, GHR, GLUL, H6PD, ICOSLG, IL6, LEP, LIPG, MCAM, ME2, MLYCD, MRPL12, MSR1, NAMPT, NDUFA2, NT5M, OXSM, PDHX, PEX14, PFKM, RAB24, RGMA, RPIA, RTN4R, SDHAF2, SDHB, SERPINF1, SHD, SPA17, SPARC, SSB, TLN2, UGP2, VEGFD, VSIG4
